Paper: PMC10666129
Source: Rummagene, which extracts columns of genes from supplementary tables. Genes are given as human symbols even where the study used another organism, and not in the table's order.

Column: ao3c06379.nxml--gene_symbol
Caption: all genes. The PPI topological evaluation was then computed by utilizing the CytoNCA program. **Table 3**  Topological Network Evaluation of the PPI Network Based on the 38 Target Genes Shared by M. oleifera Active Substances and Stunted GrowthaALBIL6EGFRSTAT3SIRT1IL2CREB1NR3C1JAK2PTPN11AHRJAK1SERPINE1PARP1ACEFASNSHBGRBP4CFTRACLYG6PDEPRSGLULMAPK10SLC10A2PTPRSEPHX1LDHBGLSSMN1PLECAKR1C3AKR1C2AKR1B10NPC1PMM2KIF11KCNC3
Genes (38): NPC1, EGFR, AHR, JAK1, STAT3, ALB, PMM2, CREB1, AKR1B10, IL6, G6PD, PLEC, SMN1, CFTR, SLC10A2, SERPINE1, GLUL, SIRT1, LDHB, ACLY, MAPK10, AKR1C3, IL2, GLS, NR3C1, EPRS1, PARP1, PTPRS, EPHX1, JAK2, KCNC3, PTPN11, KIF11, FASN, AKR1C2, ACE, RBP4, SHBG
